Paper: PMC12335816 (part 13 of 13)
Source: Rummagene, which extracts columns of genes from supplementary tables. Genes are given as human symbols even where the study used another organism, and not in the table's order.

Column: NIHMS2099510-supplement-4.xlsx-Correlation_AD_traits-Unnamed_19
Genes (715): TRPM7, EPS8, USP25, TNKS, ERBIN, GLIS3, KANSL1, ADCY9, BTBD9, ALCAM, SDK1, TNIK, BABAM2, WDR37, TMEM164, NSMCE2, MCPH1, CHD7, FRY, CDK8, SRGAP1, FNIP2, CERT1, GNA13, SPPL3, GLCCI1, PEX14, TMEM51, GANC, PLXDC2, ARHGAP31, ITPR2, TAB2, ATXN7L1, GDAP2, CACNA1A, SFMBT2, CLASP2, UBAC2, HMBOX1, NFYC, UBE2E2, PPP3CA, TOGARAM1, SAMD4A, LRRC69, FBXO42, SYTL3, TCAIM, EIF4G3, AGO4, TNNI3K, WDPCP, KANSL1L, FRMD4B, TMEM63A, STXBP5, FOXN3, ERC1, RAB7B, ZNF586, KYNU, CNIH3, MLLT10, CHFR, LCOR, COP1, CAMSAP2, CDYL, SLC11A2, TPK1, ANKRD10, BACH1, LCORL, ELL2, PPFIBP1, RAI14, COQ8A, RNPC3, YEATS2, SUMF1, MAN1C1, SEC24D, FGD4, ZBTB46, PPM1H, GATAD2B, AHRR, LRCH1, TNRC6A, MSI2, KDM2A, ABCA1, FLI1, NCOA6, ARIH1, SRGAP2, PPARD, TTLL5, NFAT5, ANKIB1, MERTK, ZEB1, ABL1, ACVR1, RPTOR, MOB1B, SIPA1L1, PAN3, GSAP, INVS, ITFG1, ARHGAP10, FRMD4A, USP32, DIS3L2, TBCK, LRBA, GGA1, ANKS1A, SLCO2B1, VAC14, SLC5A3, HNRNPLL, SLC36A1, NAA25, ZMYND8, SIK3, DNAH14, CPEB2, THADA, VPS8, SPNS1, FBXO11, PPP1R12B, RBM6, SEC24B, FGGY, TMEM117, DCAF6, ZFHX3, MBTD1, SMIM8, ZSWIM6, TTC7A, ATP2C1, HS2ST1, VAV3, DYM, PLXNC1, RALGAPA1, ANKRD13C, ZFPM2, ETNK1, EVI5, CFLAR, ROBO1, NF1, CLOCK, PCNX4, EXOC4, WDR27, FNIP1, RASA1, PIK3R5, TCF12, PHKB, WDFY2, GPATCH2L, TUT7, GSK3B, WDFY3, GPR21, TRAPPC8, GPATCH2, PCMTD1, PSD3, FCHSD2, DOCK10, ZNF654, STRN3, CCDC30, AKT3, ALG13, WDFY4, SLC39A11, RNF13, MICAL2, SH3RF1, ZC3H12C, ZNF91, ETV6, USP34, ARL15, GALK2, TFCP2, RSRP1, CLEC16A, ESCO1, ARID5B, ZNF710, HIVEP3, RFTN1, INTS6, RUNX2, TBC1D22A, UBR2, FASTKD1, SDCCAG8, AFG1L, AGAP1, ANTXR2, OXR1, NBPF12, SNX13, ATP6V0A1, GPBP1L1, TANC2, HDAC8, ME1, GBE1, CAMK2D, SNX29, KCNK13, SBF2, PRKN, ADAM28, SERTAD2, QKI, TTC39B, MAML3, DYRK1A, BRD10, HEATR5B, TULP4, SUPT3H, ASH1L, BMP2K, SLC38A6, ZNF780B, MEF2A, PSPC1, RESF1, AGO3, MAP2K5, SNX19, MBD5, LRMDA, TMTC1, TDRD3, SLC22A15, MIA2, PTPN12, ZNF385D, NCOA1, PTBP2, SLC4A8, MTSS1, CPQ, RC3H1, SMARCA2, GPC5, RERE, LPP, PPM1L, ST3GAL5, ST6GAL1, DPH6, PDGFC, PIK3CB, SETBP1, STX7, COL23A1, CD99L2, TLR2, KLHL2, PICALM, ADCY8, TBC1D14, PRKCA, CEP170, PRR16, ATP11A, UBAP1, ZFYVE16, SPIDR, ITGAX, RALGAPB, ARMC2, SETDB2, PTK2, SENP5, TPST1, ZNF516, ITSN1, MYO5A, PIBF1, SLC2A13, AEBP2, PPARG, TNS3, CDK17, JARID2, R3HDM2, FBXL20, STAU2, ARHGAP26, NRP1, TRA2A, ADGRL3, RFX8, KLHL20, ASPH, VPS45, SLC9A7, MARK4, BMPR2, CAMKMT, TSC22D2, RABGAP1L, SLC4A7, INPP4A, RFX3, DENND1A, MED13, PIKFYVE, RNF169, RBPJ, MANBA, ABCC3, TBC1D32, WDR26, AP4E1, CBR4, WDR70, GPRIN3, RABGEF1, PHC3, OSBPL1A, TMEM181, TBC1D8, FAN1, BIRC6, TBXAS1, CCNL1, SLC9A9, LDAH, NEK10, PTEN, AHCYL2, POU2F1, RAB28, ARID1B, TFEC, TMEM135, ATP6V1H, MYSM1, CEP85L, ANKRD44, ZCCHC7, SZT2, ARHGAP12, CDK19, APPBP2, SIPA1L3, OTUD7B, UBR3, MAP4K3, SCAF8, UVRAG, RELCH, ATAD2B, COMMD10, GCLC, ZDHHC21, SLC60A2, MRTFB, NBAS, IMMP2L, PBX3, PIK3CA, FAR2, SHPRH, ZFP69B, SLC12A6, ATXN1, ACACA, PCCA, TPCN1, GAB2, ARHGAP6, ATG10, ZNRF2, HERC4, AUH, TMEM65, SPIRE1, VPS13B, RNF130, ANKRD12, RHBDD1, CCNH, SMURF2, ARB2A, TEX2, SLC1A3, GNA12, KCNQ3, ZEB2, NSMAF, MARK3, KMT2E, CDK13, DMTF1, EEPD1, LARP1B, CEPT1, EXOC6B, BRWD1, ATR, UTY, FAM168A, MYO1E, DDX60L, PTPRJ, FNDC3A, CBFA2T2, ALPK1, N4BP2L2, TRHDE, ZFAND3, PIAS2, MITF, FNDC3B, DMXL1, SLC20A1, ELMO1, GPHN, KIAA0232, CLASP1, VPS13D, PPP6R3, BRWD3, ZNF251, MED13L, CCDC91, FMNL3, NFATC3, MSR1, UBR5, RAPGEF2, CHIC2, MYO9B, SPRED2, BRAF, MAML2, MALT1, NHSL1, ZNF609, ZNF438, TAPT1, DOCK5, AKAP10, ZHX3, DOP1A, PFKFB4, MAN1A1, RPS6KA2, PARP8, WWP1, ANKRD28, HIBCH, CHKA, ATP11B, OGT, DMXL2, MYO1F, FRS2, VPS53, JAK2, DENND1B, ARFIP1, HECTD4, AVL9, HLCS, UGGT2, CRTC3, USP24, RIC1, EPC2, SP100, AFF1, ABCC6, SETX, FBXL17, VWA8, RAPGEF1, SSBP2, ANKMY1, SRPK2, ZBTB20, DPYD, RUSC2, WDR20, MKLN1, ABR, CBLB, SCFD2, FBXW7, XRRA1, CHD2, ASAP1, ACVR2A, TRAF3, NCOA3, OPHN1, USP53, EVL, SNTB1, UMAD1, STX16, ANKRD17, RAB3GAP1, CHSY1, PAXBP1, LRRC8D, ACYP2, PCNX1, MCM9, ERCC6L2, PUS10, PTPRG, ATF7IP2, TRPS1, LINC02798, FAM120B, FAM13B, COG5, ZNF124, DENND4C, TRAPPC9, TG, PDSS2, ZNF254, ABHD18, CPEB4, NLK, DNM3, GRIK2, ZMYM2, FOCAD, ARHGAP32, TMCC1, C8orf44-SGK3, TET2, RREB1, ARHGAP25, SOS2, CYTH1, SLMAP, TBC1D5, LRCH3, C2CD5, XYLT1, PI4KA, SH3PXD2A, ARFGEF2, CYB5R4, PDE8A, BCAS3, CNR1, RUNX1, FOXO3, CCNT2, VTI1A, STK38L, FN1, ZNF521, FCHO2, PDE4D, RSPH3, SNX24, FUT8, LYPLAL1, DISP1, RASGRP3, MROH1, KMT2C, MEIS2, ZNF292, GAS2L3, UBE2W, PEAK1, ARMCX4, RBM26, ZCCHC14, STARD13, DISC1, ARHGEF7, RBM47, ZFYVE28, SMYD3, PACS1, BICRAL, WSB1, RNF217, DCAF5, RICTOR, MTHFD2L, LEPR, CHST11, RYK, CCNY, ARHGEF12, TRERF1, SLC11A1, EYA3, SIK2, ST3GAL6, TTC13, TANK, IPCEF1, ZNF407, NRF1, FOXJ3, PDE3B, TTLL3, ATP9B, CADM1, SNX14, SOX5, XPR1, KIF1B, ARSB, DTNA, MAPK14, MEIKIN, NABP1, NLGN4Y, SOS1, ARID2, GNG7, ZFC3H1, SND1, TET3, AGPAT4, UQCC1, MTUS1, GOLGA4, NUMB, HDAC4, FTO, TPRG1, SPG11, SUSD6, FMNL2, TTC17, ZBTB1, WDR7, DNM1, RASAL2, HDAC9, NKTR, FAM110B, TRAK1, ATP8B4, XKR6, LRP12, SPRED1, AHI1, VPS54, RAD51B, SSH1, TENT2, GLS, FHIT, AOPEP, FOXP2, ATRN, PIAS1, TEAD1, STK10, CHSY3, DOCK4, PHF21A, TTC14, TRIT1, PDE7A, MYO9A, PCLO, NLRC5, PI4K2B, HERC1, RPS6KC1, ZNF804A, DST, TTC28, RNF111, PIK3C3, TRMT11, CHD9, MRTFA, MON2, ATG7, TIAM2, NPL, SMURF1, QTMAN, ARHGAP22, AMPD3, SATB2, FARS2, CRLF3, FER, SLC23A2

Column: NIHMS2099510-supplement-4.xlsx-Correlation_AD_traits-Unnamed_20
Genes (26): APOC1, CD36, APOE, PLIN2, FABP5, CHCHD10, BLVRB, TMSB4X, CSTB, NOP10, PCBD1, TSPO, FABP4, RGCC, RFXANK, NCF2, IL4I1, FTL, TPM2, MRPL36, DDIT4L, FTH1, RPL3, VIM, S100A11, GSTO1
